Source: Rummagene, which extracts columns of genes from supplementary tables. Genes are given as human symbols even where the study used another organism, and not in the table's order.

Genes (32): ANPEP CD14 CD19 CD2 CD22 CD24 CD33 CD34 CD36 CD38 CD4 CD5 CD58 CD7 CD81 CD8A CD9 CD99 CEACAM6 CR1 CR2 CSPG4 ENPP3 FCGR1A FUT4 IL3RA ITGA2B KIT MME NCAM1 PTPRC TFRC
Column: fonc-14-1304690.nxml-Table_1-Marker

Paper: PMC11022691
